Source: Rummagene, which extracts columns of genes from supplementary tables. Genes are given as human symbols even where the study used another organism, and not in the table's order.

Genes (6): SLC66A2 RBMS3 SLC12A5 SNX18 MSH2 RALGDS
Column: 41598_2020_58741_MOESM1_ESM.docx-1-VEP_annotation_1
Caption: controls of European origin were enrolled in this study. Figure 1 and Supplementary Table **S1**  Supplemental material

Genes (8): MSH2 RALGDS RBMS3 SLC12A5 SLC66A2 SNX18 IRF8 NOD2
Column: 41598_2020_58741_MOESM1_ESM.docx-1-2
Caption: controls of European origin were enrolled in this study. Figure 1 and Supplementary Table **S1**  Supplemental material

Genes (10): PRDM16 CCDC33 IL12RB2 STAT3 DAG1 GRAP2 ROS1 TBC1D1 CARD9 GRB2
Column: 41598_2020_58741_MOESM1_ESM.docx-2-VEP_annotation_1
Caption: controls of European origin were enrolled in this study. Figure 1 and Supplementary Table **S1**  Supplemental material

Genes (11): IRF1 DAG1 PRDM16 IL12RB2 STAT3 CCDC33 GRB2 GRAP2 CARD9 ROS1 TBC1D1
Column: 41598_2020_58741_MOESM1_ESM.docx-2-Unnamed_4
Caption: controls of European origin were enrolled in this study. Figure 1 and Supplementary Table **S1**  Supplemental material

Genes (5): IRF1 IL12RB2 STAT3 TAPBP SLC22A5
Column: 41598_2020_58741_MOESM1_ESM.docx-4-Correlated_gene
Caption: controls of European origin were enrolled in this study. Figure 1 and Supplementary Table **S1**  Supplemental material

Paper: PMC7002703
